Source: Rummagene, which extracts columns of genes from supplementary tables. Genes are given as human symbols even where the study used another organism, and not in the table's order.

Genes (7): CYP27A1 SOST BGLAP DKK1 PTH TNFRSF11B TNFSF11
Column: 423_2019_Article_1815.nxml--Unnamed_0
Caption: of OC, P1NP, and CTX and the increase in lumbar-spine BMD (PG: r = 0.63**4**)  Correlation between absolute change in lumbar spine BMD and preoperative levels of markers of bone metabolism; R: Spearman correlation indexSpearman index (R)AgePTHCa++OCP1NPCTXBAPOPGRANKLSOSTDKK-1

Paper: PMC6906217
